Gene lists read by software from the paper's tables and supplementary files (Rummagene). Names were converted to human gene symbols, whatever the organism studied; row order is not kept.

Genes (10): ALK, BACH2, CD8A, DNAJB14, PLA2G7, PRDM15, SMOX, TNFRSF12A, ZNF184, ZP2
Column: animals-11-01910.nxml--Gene_ID
Caption: or downregulated in Choice versus Select quality grades is shown in Table 5 and **Table 6**  Downregulated differentially expressed genes with high fold changes in Choice compared to Select LD musclePLA2G7BACH2ALKZNF184ZP2SMOXPRDM15TNFRSF12ACD8ADNAJB14

Paper: PMC8300355
